Paper: PMC11955247
Source: Rummagene, which extracts columns of genes from supplementary tables. Genes are given as human symbols even where the study used another organism, and not in the table's order.

Column: NHS-27-e70089.nxml-TABLE_2-Participant_code_a
Genes (7): ATP5PF, F2, F3, F5, F7, F8, F9
